Paper: PMC10337191
Gene lists read by software from the paper's tables and supplementary files (Rummagene). Names were converted to human gene symbols, whatever the organism studied; row order is not kept.

Column: 12920_2023_1597_MOESM4_ESM.docx-0-Gene
Caption: islands and specific regulation of miRNAs and binding sites was provided in Supplementary Table S**4**  Additional file 4: Supplementary Table S4. DEGs associated with both specific miRNA and DNA methylation CpG sites between OA and healthy samples
Genes (15): MIER2, GALNT7, DNMT3A, FOXN3, GDF11, SSH1, ZHX2, ASPH, TEX264, SVIL, TREM1, PARD3, ALCAM, VPS13B, IRAK3

Column: 12920_2023_1597_MOESM3_ESM.docx-0-Gene
Caption: Osteoclast differentiation, Selenocompound metabolism and Dopaminergic synapse (Fig. 4b and Supplementary Table S2). Totally, **3**  Additional file 3: Supplementary Table S3. Hub genes with the top 10 degrees of both high expression with hypomethylation and low expression genes with hypermethylation
Genes (20): PIK3CD, COL5A1, FOXO3, GALNT1, PDK4, PRKAG2, GASK1B, FAM20B, CUX1, RXRA, COL6A1, EIF4EBP1, PBX1, KIF5B, ST3GAL6, PPARD, LAMA4, TNS1, GALNT7, TP53

Column: 12920_2023_1597_MOESM5_ESM.docx-0-Down_regulated
Caption: Additional file 5: Supplementary Table S5. The gene list of dual-regulated genes. Left: up-regulated genes with hypomethylation and low miRNA. Right: down-regulated genes with hypermethylation and high miRNA
Genes (11): DNMT3A, IRAK3, FOXN3, SVIL, ZHX2, GDF11, ALCAM, ASPH, MIER2, TEX264, PARD3
